Paper: PMC9538770
Source: Rummagene, which extracts columns of genes from supplementary tables. Genes are given as human symbols even where the study used another organism, and not in the table's order.

Column: fimmu-13-936235.nxml--Cytokines_Chemokines
Genes (7): CCL3, CCL5, CXCL1, CXCL10, CXCL17, CXCL9, IL6
